Paper: PMC4321811
Gene lists read by software from the paper's tables and supplementary files (Rummagene). Names were converted to human gene symbols, whatever the organism studied; row order is not kept.

Column: v1.xml-Table_4-Gene
Genes (20): ART1, CADPS2, CCDC141, CLMP, CXCR1, CYP2B6, DDR1, ELOVL4, EVC2, FKBPL, LMBRD1, MICAL2, NLRP11, OR10W1, PACRGL, SEMA4C, SLC44A5, TNFRSF10B, TNXB, XIRP2

Column: v1.xml-Table_5-Gene
Genes (6): ACIN1, CFAP251, GPR132, KIF24, NIPBL, ZIK1
